Paper: PMC12126236
Gene lists read by software from the paper's tables and supplementary files (Rummagene). Names were converted to human gene symbols, whatever the organism studied; row order is not kept.

Column: jci-135-184036-s172.pdf-47-ITGB1_ITGA5
Genes (5): ITGA4 ITGAX ITGB1 SELL CD2

Column: jci-135-184036-s173.xls-LM_cluster_gene_expr-gene
Genes (1055): PTGDS NUSAP1 METTL9 TMIGD2 PDLIM1 GOT1 CCDC50 LY9 SEL1L3 RPL19 C8orf76 RRM1 NUDT1 AHNAK PSMB8 HLA-DRA CHPT1 CXCR3 ITGB3BP PLEK SORL1 CPSF6 NIP7 OSBPL5 RBPJ CASP3 ASPM LSM5 RNF130 CMC1 MYL6 JAKMIP1 FARSA SLFN13 IL2RB DHRS4L2 RMP64 PRR7 CHKA IGFBP2 PTPRC RNF125 GPR18 COMMD7 ACTB RPS18 TNFRSF4 PIM2 PABPC4 DGCR6L UBE2C PPP1CB PITPNC1 AP3S1 CAPG PLAAT4 NDUFB7 TMEM14C MCUR1 GGCT FH CEP78 RASGRP2 PSME1 NOP53 CD44 AFAP1L2 CCS CD63 DEGS1 RCC1L KLRG1 PPT1 PFDN5 QTRT1 RPA3 EOLA1 CST3 RNASEK MTHFD1 NICOL1 MT1X CCDC93 FSAF1 SPART RPS19 TOMM40 ZAP70 CCDC167 HCFC1R1 CSF1 AKR1C3 DHRS1 MRPL24 NKG7 YWHAH TOMM7 ARL6IP6 SARNP USP39 PAFAH1B3 CDKN1A BEX4 TNFSF14 ARL4C HIGD2A YWHAB ARPC3 BLOC1S1 BOLA3 PTP4A1 NENF CX3CR1 PWP1 SH2D2A STX10 TSPAN5 ETHE1 VPS35 PARVB ITGB1BP1 ENTPD1 TMSB4X GEM VPS25 RPL34 TLE1 EMC10 ERO1A CD59 HCST CENPM SSR2 PPDPF IQGAP2 TIMM13 JADE1 GPAA1 GNA15 RNASEH2A RHOF ATP5MC2 PHF19 RPL24 CD300A TESC COMTD1 CREM GAPDH CENPN KLRC1 APOBEC3H CSRP1 IAH1 ADGRG1 STAM TENT4B RGS10 CIAO2A HLA-DPB1 ICAM1 SESN1 SRP19 CSRNP1 CD38 TOR1A TPM3 RSRP1 RPL30 RANBP2 FTH1 NUCB2 MARCHF3 TIPARP MAD2L1 EEF1E1 PTPN4 TOX2 UFD1 RPS28 NRM DENND4A LPIN1 NCF1 KLF3 PTGER2 DIP2A CDKN2A NOP16 DDIT4 MGAT4A PLK2 AGPAT4 HPRT1 SURF4 H1-2 LSM4 ADRB2 GK5 PILRB SACM1L RIPOR2 NUDT21 CD247 SLC1A4 IER2 MRPS12 STK4 BTG2 RPL39 FABP5 PTGDR IRF2BP2 EEFSEC BTN3A2 MICAL2 SKIL PDE3B OXNAD1 GTF3C1 FOS PIM3 NIBAN1 CCND3 FXYD7 VIM ATP8B4 CENPU IPCEF1 IL12RB2 DUSP10 EMP3 H4C3 HK1 NDUFAB1 ALOX5AP SPON2 MRPS34 FURIN RABGGTA GLIPR1 BIN1 BATF CKS1B P2RY8 ROMO1 PDZD8 NSMCE1 PRDX2 LAGE3 PRDX3 SYK GNLY TUBA4A SIRPG MED15 CYBA TSPYL1 H2AJ RGS1 BCL2A1 FCER1G TGFBR3 NAP1L1 RPL17 SSBP2 ANKRD12 SEPTIN1 S100A6 IDI1 CDC42EP3 ADPRS TIAM1 NBL1 MT-ND4 BCL2 PGRMC2 DCPS BTG1 MAML2 PSMD1 PELI1 GNGT2 MRPL37 HLA-A TAF7 TYMS RPL23A CD82 MT-ND5 PHYKPL CD55 RPS23 PRICKLE4 ARID5B MSN RPL35A HNRNPAB PBXIP1 RUVBL2 SMIM3 FTL AP2S1 RPL7A MYL12A RPL35 PCID2 PLEKHJ1 ARL4A RPS29 HSBP1 TTC38 UQCRC1 SUN2 PHPT1 NAA38 DAZAP2 CTNNB1 HDAC2 TMA7 COX20 HPGD SLC15A4 CD83 JMY RALA PDE4A PDE4D GNG2 PRPS2 TNFRSF1B RPL29 AKAP13 EIF1AX NIFK ITGA1 DNPH1 EIF3F ATP1B3 HLA-F TMEM59 RPL5 PPP2R5A MAP1LC3A MSL2 DUSP4 HAVCR2 CLASP1 GUSB ITPRIP MRPL52 TXK LYAR NACA PTTG1 FCGR3A CD53 HNRNPA2B1 TPGS2 RBM38 HLA-B ZBTB16 MT-ATP6 SNRPD1 IGFBP7 RPS27 ARHGAP9 DPM2 NFKB1 EEF2 RPL3 RPL36AL RPS15 UCP2 TMEM106C DHRS3 HLA-DPA1 UAP1 RPSA CLDND1 CD47 CYSLTR1 MYOM2 DNAJC15 TMPO TPX2 TCF25 PSMB5 WDR74 FMNL1 RPL13A MTHFD2 WASHC3 SLC52A2 PRDM1 RASA3 ITGB7 JUNB LAPTM5 C12orf75 TM7SF3 NME1 BTF3 STT3B CENPF NDUFS4 CST7 CHD9 MCM6 HSPD1 LDB2 OFD1 VPS26C ACTG1 RPS20 BAZ2B PELP1 STK17A FOXO3 LYPLA2 RNF149 UQCRB SH2D1A TIMM17A IL7R KLRB1 CHCHD10 SLC25A36 JUN EZH2 ISY1 SNX9 IFI27L2 MVD NSMCE3 TMBIM6 LAG3 CLIC3 GLUD1 PARP8 TBCD ITM2C KIR2DL3 JAZF1 BCAS2 CKLF PTMS ACAT2 ABCB1 STMN1 CLEC2D CENPK HLA-E SRP14 MT-ATP8 EIF3K ANXA5 TYMP GTF3C6 PHLDA1 MRPL11 SLC38A1 MYO1F RPS26 OTULINL RPL41 NCOR2 FAM3C ANXA1 PRSS23 ATP5PD HELZ G3BP2 RPLP2 DHFR MT-CO2 IKZF1 ISG20 HOPX CD52 RPS10 SYTL1 RPS9 PYHIN1 RPL38 S1PR5 ST8SIA4 TC2N SH3BP5 GSTM2 ALDOA LEPROTL1 RPL32 ELOVL5 RANBP1 TPT1 PPA1 MIDEAS PUM3 IFI27L1 HLA-DQA1 PFDN6 PNRC1 DUSP5 SYNE1 HLA-C PDIA6 SATB1 DBF4 RPS27A MCM3 NDUFB3 GNL3 MAD2L2 KLHL6 EFHD2 YIF1B ADGRG3 LIMD2 LAPTM4A SMC4 CRIP1 MT2A ADSL ERGIC1 THOC6 FUOM SELPLG PLCG2 RNF145 TIMM50 RPLP0 RPS14 CD74 IRAK3 YBX1 MCTP2 IRF8 EIF3B LRRC41 TOP2A MRPS21 GCNT1 NFU1 PKMYT1 PPP1CA EIF4A2 DNAJC9 RPL28 FKBP1A TNFRSF9 UBXN1 TFDP1 PKM SKA2 LGALS3 NHP2 PSMD14 DPP3 RPL18 RACK1 DCTN6 MPG S100A4 ANP32E IL2RG CYTIP ABHD15 RRP7A EXOSC5 COX4I1 FYB1 MATK POLR3K TBX21 PDE7A RPS15A GRAMD1A RAP1B TMEM156 HELLS ACSS1 HLA-DQB1 ARPC2 MT-ND4L PCLAF APOBEC3C B3GNT7 HLA-DMA ADAMTS17 SCCPDH CAMK1 LRRC47 SMC2 SLC16A3 SAMHD1 KIF20B IGF2R FOXO1 PPP3CC VPS37B TUBA1C EEF1D TENT5C GALNT11 RPL6 NEDD9 BLMH ACAP1 GZMM SLA PGAM1 GSTO1 IRAG2 TALDO1 PARVG RPS8 CCDC88C NDUFA9 RPS21 RPL27A MYC PRRC2B PFKFB3 CEBPB ZDHHC12 MPC2 TPST2 SKAP2 LTB CCDC137 LAYN FEN1 KIF22 NDUFS3 SOX4 SMARCA2 ABHD17A RPL37 RPS11 STAMBP BCL2L11 RRM2 PXN YIPF5 FASLG ANXA6 CAPN2 SNRPA1 CARD19 CTSW IFRD1 ADD1 GSTP1 HMGB2 PIK3R1 IGFBP4 PTPRCAP MAZ JAG1 CLIC1 NME2 GZMA TRMO LPXN RAB11FIP1 CCPG1 LSR PSAP RPS2 ITGAL CXXC5 APOL6 EEF1A1 GRAMD2B GMCL1 ITGAM TOPBP1 FAU PRDX1 RPL9 RPP21 GZMH AP1M1 MOB4 MIF4GD RBX1 YWHAE EMC8 CLPTM1 ARF4 ATP5MC1 MT1F DSTN SERPINB1 RPL8 CFL1 TRIR MACROH2A1 ITGAE RPL26 GPR183 FAM177A1 RPS3A PDE4B RPS6 F2R ARL6IP5 ECI2 CCT5 RPS12 ATP5IF1 VAPA H2AX KPNA2 ADD3 UBAP1 MAPRE2 RPL7 TMEM243 S100A10 DUT GGA2 GPR171 RPL12 CCR7 IFI6 RPL36A LIMS1 RPS3 PRMT9 TMSB10 HNRNPA1 RAB29 ESYT1 DTYMK CALM1 CD37 SNX10 ITGAX SYNE2 HIPK2 MT-CO1 ABI3 MBP CEMIP2 CRTAM SRGN TTC39C HSPB1 RPL36 RBL2 PLP2 MCM7 GPI PFN1 PDCD4 RRBP1 MAML3 SPTSSB CCL3 CDKN2C TCIRG1 EIF4EBP1 COTL1 C12orf57 KIR2DL4 LYN PSMA2 LCK CTSC CHST12 ETF1 YWHAZ MCM5 DYNC2I2 TMEM50A CLPP MAPK1 PLAC8 HDDC2 H2AC14 YPEL3 ZEB2 DUSP1 BCL2L12 PPP2R5C RPL10A MKI67 DERA IRF4 RPS13 SH2D1B HNRNPDL SYNJ2 LIG1 AREG CCL4 MRPL51 TLE5 NELFCD PPP1R2 GSN TCF7 NUP98 STK38 CD96 NDEL1 INPP5D TNFAIP3 THOC3 RPL18A TMEM141 LAT2 COX7C CD9 CD99 NDFIP2 BIN2 UBB GFOD1 CXCR6 XCL1 GALM DDX56 SERF2 COX6B1 USP1 GYG1 SLC25A1 POLR2J IFITM2 RPL31 FGFBP2 TNFRSF14 UBE2K PDIA3 RHOA PIM1 FUCA2 RPL21 SRGAP3 UBA52 STT3A SH3BGRL3 CCNH HNRNPLL LMNA IDH2 NFATC2 POLR1F TXN ZNF683 H1-3 RGCC PMM1 NUDT16L1 PIK3IP1 MALT1 BACH2 IFNGR1 PRKCB SLC25A6 ANXA7 CTR9 IFITM3 HSPA8 WHRN TFDP2 ANXA2R PDCL3 GSAP SSRP1 CLN6 SPN CCL4L2 TBC1D5 TRAF1 ERH CDT1 DHRS7 RPS4Y1 CAST RPL11 THEM4 EOMES KRT86 PTPA KLF2 C1orf21 RNF213 SHKBP1 LITAF KIR2DL1 IMPDH2 TMEM14A LGALS1 MT-CYB PRNP GMNN PPIA IFITM1 CEBPD CTLA4 EML4 CIB1 MRPS16 ACP5 FES PPIG MYL12B CD160 RPL13 CDC42 SUMO2 RPL10 NXT1 ITGB2 RPS24 HERC1 CUL3 SEPTIN6 FOSB PPIB RPS16 AKAP5 TNFRSF18 H1-5 GATA3 SELL NAMPT TOPORS NCR1 ATAD2 RPS25 BCL7C SERPINB9 PLPP1 GZMB BIRC5 LRRFIP1 SNRPA HIRIP3 TMX1 RNF138 PCNA NCR3 FHL3 RPL37A SLBP MYO1G DTHD1 ATM ALG13 AOAH FUT8 CDK6 KLRD1 TAP1 SFXN1 RAC2 RPL14 UBE2T NEK1 GABARAP FBXO34 SAT1 YWHAQ TIMM17B SPRY1 RPL23 TMBIM1 PRDX4 ANXA2 PERP KGD4 HADH RPLP1 LAIR2 RPL15 PTMA RGL4 CTDP1 HINT2 MDFIC YPEL5 APBA2 ACAA2 CD48 ID3 FGL2 DCUN1D5 POP7 SC5D MIS18BP1 MAF1 PTPN22 SFT2D1 CCL5 SP140 TP53RK CYSTM1 GNPTAB ENC1 CCDC124 ETFB MIEN1 USP36 SIPA1 RNF187 HLA-DRB1 CD151 TXNIP EI24 RAP1GDS1 FXYD5 RPS4X MT-CO3 ARRB2 TYROBP FLNA GZMK S100A11 PSMG2 BHLHE40 ZNF331 SHMT2 SYPL1 TOX TINF2 RPS7 TMEM123 RPL22 MRPS23 KRT81 TCTN3 SNRPE IL16 B2M LZTFL1 TRAF7 IL32 FAM120AOS PRF1 PSMB2 TSC22D3 WDR54 NSD2 LDLRAD4 EIF1 MTSS1 RPL27 PDAP1 ZFAND5 FYN

Column: jci-135-184036-s173.xls-Signature_genes_of_NK_clusters-gene
Genes (53): TMEM123 IRAK3 TIAM1 NSMCE1 LMNA CAPG NIBAN1 SELL JAG1 ITM2C PIM3 IGFBP2 CYSLTR1 CST3 PLP2 CCR7 KLHL6 FURIN CD52 IGFBP4 SSBP2 SPTSSB MYC XCL1 TNFRSF4 TNFRSF18 TCF7 CD82 SOX4 LSR ITGAX GPR183 DUSP4 PLK2 EXOSC5 THEM4 LTB IL7R FES BACH2 KLRC1 FXYD7 TMEM14C MAML3 CXCR3 RNF130 NBL1 LDLRAD4 CD83 COTL1 CRTAM GNA15 CLPP

Column: jci-135-184036-s173.xls-Signature_genes_of_NK_clusters-gene_1
Genes (55): DYNC2I2 SRGAP3 SIRPG ENTPD1 RRM2 CENPU DUSP4 UBE2T FUT8 HELLS UBE2C LAYN TPX2 CSF1 NDFIP2 PKMYT1 DNPH1 PERP AFAP1L2 CD82 PAFAH1B3 BIRC5 MAD2L1 SMIM3 SNX9 PLPP1 HIRIP3 TYMS DHRS4L2 GMNN CAPG PCLAF CKS1B LDLRAD4 MKI67 ITGA1 ZNF683 TOP2A H1-5 IFI27L1 NUSAP1 CENPM NRM CTLA4 CD9 CAMK1 ASPM CENPF ID3 H2AC14 GEM DHFR LGALS3 NME1 CDT1

Column: jci-135-184036-s173.xls-Signature_genes_of_NK_clusters-gene_2
Genes (55): GZMB ARL4C KIR2DL3 ADGRG1 LAIR2 AKR1C3 TMBIM1 LGALS1 STK38 LYAR PTGDS GK5 RIPOR2 SELPLG SH3BP5 IGF2R PRKCB MYOM2 ITGAM MTSS1 JAZF1 ITGB7 GTF3C1 SYNE2 DTHD1 RASA3 KIR2DL1 KLRG1 PXN KLF3 AHNAK S100A4 IGFBP7 FGFBP2 PRSS23 DSTN CX3CR1 CAST PTGER2 FGL2 ENC1 CAPN2 FCGR3A ADRB2 GZMH CD52 SYNE1 EMP3 FLNA C12orf75 P2RY8 RASGRP2 GNLY TGFBR3 SERPINB9

Column: jci-135-184036-s173.xls-Signature_genes_of_NK_clusters-gene_3
Genes (54): PRMT9 TOX2 CHKA RGL4 BAZ2B B3GNT7 ABCB1 CHPT1 SC5D SLFN13 SYK TMEM156 PGRMC2 PDE7A CXCR6 IL12RB2 LDB2 LIMS1 CTDP1 COTL1 SESN1 ADGRG3 PDE4B TRMO NCF1 SPRY1 SPART USP36 CLDND1 BEX4 GZMK ECI2 TC2N CD160 ADAMTS17 GSTM2 PFKFB3 ABHD15 GYG1 MARCHF3 GRAMD2B GPR18 TNFSF14 DHRS1 PDLIM1 GRAMD1A SH2D1A LRRC47 LPIN1 LZTFL1 DHRS3 MICAL2 EOLA1 IRF8

Column: jci-135-184036-s174.xlsx-FIG_5A-Unnamed_2
Genes (6): CCL3 CXCL9 CCL2 CCL4 CALCA CXCL10
